Paper: PMC9747561
Source: Rummagene, which extracts columns of genes from supplementary tables. Genes are given as human symbols even where the study used another organism, and not in the table's order.

Column: MGG3-10-e2070-s001.docx-2-Target
Caption: may cause secondary hyperlipidemia were excluded. Then, the DLCN‐CRV (Shi et al., 2014) (Table **S1**)  Table S1  Click here for additional data file
Genes (16): LDLRAP1, PPP1R17, APOE, LPL, CYP7A1, EPHX2, LDLR, APOA5, APOA2, APOB, LIPI, GHR, ITIH4, SLCO1B1, ABCA1, PCSK9

Column: MGG3-10-e2070-s001.docx-2-Target_1
Caption: may cause secondary hyperlipidemia were excluded. Then, the DLCN‐CRV (Shi et al., 2014) (Table **S1**)  Table S1  Click here for additional data file
Genes (7): USF1, ABCG8, SREBF2, SORT1, PNPLA5, LIPA, ABCG5
